Paper: PMC5915462
Gene lists read by software from the paper's tables and supplementary files (Rummagene). Names were converted to human gene symbols, whatever the organism studied; row order is not kept.

Column: fendo-09-00177.nxml--Gene_family_pathway
Caption: It is well known that cancer cells must increase dNTP biosynthesis (**1**)  Genes, protein families, and pathways discussed in this review: role in deoxyribonucleotide triphosphate (dNTP) metabolism and expression in cancer and metabolic diseasePurine/pyrimidine synthesis pathwayMTORMYCTP53PI3K-AKT pathwayERK-MAPK pathwayG6PDRRM1RRM2RRM2BSLC25 familySLC29 and SLC28 familiesTK2DGUOKTWNKPOLGAtaxia-telangiectasia mutatedXOR
Genes (12): MTOR RRM2B TK2 TWNK XDH G6PD POLG DGUOK RRM1 TP53 MYC RRM2
